Gene lists read by software from the paper's tables and supplementary files (Rummagene). Names were converted to human gene symbols, whatever the organism studied; row order is not kept.

Genes (11): DCAF11 DCAF16 FEM1B KEAP1 OTUB1 OTUB2 RNF114 RNF31 RNF4 USP7 VHL
Column: fmolb-09-1019636.nxml--Target
Caption: A summary of the fragment campaigns discussed in the following sections is given in **Table 1**  Summary of fragment hits and fragment-derived modulators of ubiquitin system proteins. Pharmacophores from original fragment hits which were retained in optimised compounds are highlighted in blue/green/purple. Potency/binding affinity of optimised compounds was defined individually in each report (see Citation)Ube2TBLI (7.5%)VHLXIAP/cIAPKEAP1FEM1BRNF4RNF114DCAF16DCAF11HOIPNedd4-1USP7OTUB2OTUB1

Paper: PMC9580268
